Source: Rummagene, which extracts columns of genes from supplementary tables. Genes are given as human symbols even where the study used another organism, and not in the table's order.

Genes (20): ASXL1, ASXL2, ATM, ATRX, BCOR, BCORL1, BRAF, BRCA1, BRCA2, BRCC3, CALR, CBL, CDAN1, CEBPA, CHEK2, CREBBP, CSF3R, CTC1, CTCF, CUX1
Column: 41408_2023_965_MOESM1_ESM.docx-0-gene
Caption: least 1 molecular evaluation using next-generation sequencing targeting a panel of 80 genes (Table **S1**)  Supplemental Material

Genes (20): DDX41, DKC1, DNAJC21, DNMT3A, EP300, ERCC6L2, ETNK1, ETV6, EZH2, FLT3, GATA2, GSKIP, HRAS, IDH1, IDH2, IRF1, JAK2, KDM5A, KDM6A, KIT
Column: 41408_2023_965_MOESM1_ESM.docx-0-gene_1
Caption: least 1 molecular evaluation using next-generation sequencing targeting a panel of 80 genes (Table **S1**)  Supplemental Material

Genes (18): KRAS, LIG4, MDM4, MECOM, MPL, MYC, NF1, NPM1, NRAS, PARN, PHF6, PPM1D, PRPF8, PTEN, PTPN11, RAD21, RIT1, RPL11
Column: 41408_2023_965_MOESM1_ESM.docx-0-gene_2
Caption: least 1 molecular evaluation using next-generation sequencing targeting a panel of 80 genes (Table **S1**)  Supplemental Material

Genes (20): RPL5, RTEL1, RUNX1, SAMD9, SAMD9L, SBDS, SETBP1, SF1, SF3B1, SMC1A, SMC3, SRP72, SRSF2, STAG2, TET2, TP53, U2AF1, U2AF2, WT1, ZRSR2
Column: 41408_2023_965_MOESM1_ESM.docx-0-gene_3
Caption: least 1 molecular evaluation using next-generation sequencing targeting a panel of 80 genes (Table **S1**)  Supplemental Material

Paper: PMC10733334
